Paper: PMC7403870
Gene lists read by software from the paper's tables and supplementary files (Rummagene). Names were converted to human gene symbols, whatever the organism studied; row order is not kept.

Column: main.nxml--Gene_Symbol
Caption: down-regulated less than two folds was 473 ± 171.0. As shown in Table 1, **Table 2**  Down-regulated gene expression in DDAC-exposed cellsGJA1LOC105369559MESTMYL9SKP2INHBBKITPCDHB5SLC38A4ST6GALNAC5CRISPLD2PRR16LINC01111RGS4GFRA1KIRREL3-AS2LRRC15CPA4MAP2K6ATP2B4CCDC80DKK1FHDC1LOC105376382IFIT1GAS6-AS2COL1A1COL8A1CD24IGFBP3TMEM255AENC1THBS2CCBE1PDE1CSERPINE1TMEM14ALOC648570MATN2NREPMIR3167NPR3FLNCTAGLN
Genes (37): ATP2B4 CCBE1 CCDC80 CD24 COL1A1 COL8A1 CPA4 CRISPLD2 DKK1 ENC1 FHDC1 FLNC GFRA1 GJA1 IFIT1 IGFBP3 INHBB KIT LRRC15 MAP2K6 MATN2 MEST MYL9 NPR3 NREP PCDHB5 PDE1C PRR16 RGS4 SERPINE1 SKP2 SLC38A4 ST6GALNAC5 TAGLN THBS2 TMEM14A TMEM255A
